Paper: PMC8471689
Source: Rummagene, which extracts columns of genes from supplementary tables. Genes are given as human symbols even where the study used another organism, and not in the table's order.

Column: antioxidants-10-01420.nxml--Gene
Caption: factor 2 like 2 (NFE2L2), and vitamin D receptor (VDR) were the target genes (**Table 1**)  Proprietary TaqMan primer reference informationCYP24A1NFE2L2VDRACTBGUSBRPS9
Genes (6): NFE2L2, RPS9, CYP24A1, VDR, ACTB, GUSB
